Paper: PMC7368972
Gene lists read by software from the paper's tables and supplementary files (Rummagene). Names were converted to human gene symbols, whatever the organism studied; row order is not kept.

Column: NIHMS1529145-supplement-Supplementary_Tables_1-8.xlsx-ST6_Lactate_Media_Select_SCFAs-Unnamed_1
Caption: collected up to one week before and one week after marathon day (n=209 samples, **Supplementary Tables 1**)
Genes (25): ACKR2 ARHGEF15 ATP5PF BAG6 C2 C3 C5 C6 C7 CD80 CLIC1 DIO2 DIO3 F2 F3 F5 F7 GPANK1 HMX1 MAB21L3 MSH5 PLEKHM1 PRB3 RLN2 TWF1
